Paper: PMC11350501
Gene lists read by software from the paper's tables and supplementary files (Rummagene). Names were converted to human gene symbols, whatever the organism studied; row order is not kept.

Column: main.nxml-Table_1-Phenotypic_groups_and_their_genes; mmc2.xlsx-Table_S1-Gene
Genes (38): SLC26A2, PAH, HNF4A, F8, TGFBR2, LIPA, TGM5, SLC9A6, DUOX2, GLMN, GABRG2, NEB, GCK, ANKRD11, MYH9, ACTA1, GJB2, FGFR3, SHOX, DLL1, F9, COL1A1, PTPN11, RYR1, COL3A1, SLC12A3, NF1, MITF, SLC22A5, MECP2, FBN1, GAA, PRRT2, DNMT3A, GJB1, TGFBR1, MEFV, TSC1

Column: main.nxml-Table_2-Phenotypic_groups_and_their_genes; mmc3.xlsx-Table_S2-Gene
Genes (32): PMS2, LMNA, BRCA1, TP53, MYBPC3, PKD1, MYH7, F8, ATL1, F9, NOTCH3, BRCA2, AARS1, LDLR, PLN, TTR, VHL, TNNI3, RET, PALB2, DSG2, ANKH, PKD2, KCNQ1, MSH2, COL4A5, CDH1, SDHD, CLCN1, MSH6, COL1A2, APOB

Column: mmc4.xlsx-Table_S4-Gene
Genes (467): CACNA1S, ADCY5, ALX4, COL4A4, ARID2, ASCC1, ACADS, ASH1L, COA6, ATP8B1, BAAT, CHRNB1, CD247, ALDH4A1, CHD3, ARID1B, COL17A1, ALOXE3, CHAMP1, ALS2, AIFM1, BBS7, ANK1, CHKB, ACVR2B, ABHD12, ARHGAP31, BLM, CA5A, CEP57, B9D2, CHST14, COL11A2, ACTN2, AGA, BBS1, ACTN1, CARD11, COQ2, AK2, CFL2, ARSB, CFAP298, ALG14, ALMS1, CEP290, CA2, ATP13A2, AKT3, ATP6V1B1, CCNO, ALG3, CORO1A, AGL, CCBE1, COLEC10, COL1A1, BMP4, CLCN1, ANK3, AGK, ACTL6B, ACTB, ALB, ATP6V0A2, ALG6, ACVRL1, ALAD, ASAH1, ABCA3, CERS1, CCT5, CLCN7, ASL, AP4B1, ANO5, CP, CLN5, CD3D, ATP6V0A4, ALDH7A1, CEP152, CAMK2B, CDC45, VMA22, ABCA4, CCDC47, CDKN2A, BANF1, CDK19, COL7A1, CHUK, CLN3, COX6B1, COL6A3, BCL11A, ANO10, AP1S1, BLNK, CDON, AGTR1, CDH3, ADSL, CAMTA1, ASPH, AMPD1, COX10, CEP104, ADAMTS13, CACNA1A, COL5A2, BTD, AP4E1, ABCB4, ATP1A3, ALOX12B, ASXL2, COMP, ACVR1, CASR, B4GAT1, CACNA1C, AHCY, CLPP, BCAP31, CHRNA1, ACTG1, COL9A3, CCDC88C, ACAT1, BRCA2, CCDC39, ATP2A1, ACP5, CLCN2, COL11A1, BRWD3, CHD8, ANK2, ALG12, CDH1, BBS5, CD79A, B3GLCT, BBS9, CHMP1A, CPT1A, CLCN4, ALDOB, CFAP300, ACSF3, ACADVL, ASXL3, BOLA3, COG7, CHD4, AR, ABCD4, ALG13, CBL, CRB1, ADAR, COL6A2, ARSL, ADAM17, COQ4, BMP2, APC2, CENPF, ANTXR1, ATM, CCND2, COL9A2, ACSL4, BBS2, ARV1, CACNA1D, ALG11, BBS10, ALPL, CLDN14, AP1S2, COL4A3, ABCC9, CNNM2, ALG1, CFC1, CBS, B3GALNT2, CLCNKB, CD79B, CILK1, ADAMTSL2, CAMK2A, ADNP, COQ9, CKAP2L, CEP83, AHDC1, CDKN1C, CDT1, CACNA1G, ACTN4, CNGB3, CD40LG, AMT, CAPN3, ODAD2, COL4A1, CLDN1, CCDC40, ARL13B, COG1, COL6A1, AFG3L2, CAV3, CHST3, ARX, CLP1, COX7B, ACAN, COCH, AMER1, CHRNE, B9D1, C2CD3, ATP6V1A, ACTC1, BRAT1, ABCG5, ABCB11, COQ8B, ATP1A1, ACE, ALG2, AP4M1, ADGRG6, CLRN1, BSCL2, BRCA1, CPLANE1, BCKDHB, CEP135, ATP1A2, BIN1, CHRNA2, ARG1, COLEC11, C12orf57, CASK, C19orf12, ADAT3, AAAS, AP1B1, ABHD5, AKR1D1, ADAM22, CRADD, BCS1L, CFP, CCDC22, BSND, COG8, ACY1, ARL3, ANKS6, AIRE, COL2A1, CLCN5, BGN, AP3B2, ALDH5A1, ALX3, ARL6IP1, CIB2, ALDH1A3, CASQ2, CD19, ALDH3A2, AKT2, ATP6AP2, CERT1, ACAD8, CLPB, ABCA12, CHD7, CLN8, DRC2, ANKRD11, CHM, ATP6V1B2, ALDOA, CFAP410, CNTNAP2, CCDC78, BICD2, CHAT, AFF2, B4GALT7, CCDC8, CEP41, CDH23, ASPA, CHRDL1, AP3B1, COQ8A, COQ6, CIT, ANOS1, AIP, CARS2, ACADM, BMPER, ARFGEF2, CLTC, CD3E, CDK13, ACAD9, CLDN19, AGRN, ATP7B, ALAS2, ATRX, B4GALNT1, COL3A1, ADGRG1, CNOT1, ANKRD26, BCKDHA, APOB, ACACA, AUH, CHRNG, ADGRV1, ASS1, BBS4, CHD2, ADARB1, AMN, BAG3, ASXL1, COA8, COG4, ADAMTS2, COG5, AVPR2, AGPS, ANTXR2, ARSA, COL9A1, CPS1, AHI1, CNPY3, ABCB7, BCOR, CAD, AGT, AARS2, COX20, ACTA1, CDKL5, COG6, COX15, CACNA1F, ATCAY, C1QBP, BTK, BMPR1B, CACNA1E, CPT2, CDK5RAP2, ARL6, CCNQ, CC2D1A, ABCD1, CISD2, ACTG2, CD96, CLMP, ATOH7, ACOX1, ALG8, CANT1, ACO2, APTX, CFAP418, AGTPBP1, COL4A2, CA8, COL1A2, DNAAF19, BMPR1A, CDK10, AIMP1, ALG9, AARS1, ADK, ARHGDIA, ABAT, ATL1, BRAF, BMPR2, ATP2B3, ASPM, CDH2, ABCC6, ATP8A2, CCNK, CPAP, CERS3, COASY, COL5A1, BMP1, AMPD2, AGXT, ADA, BBS12, CDSN, AMACR, ACTA2, CLN6, CNTNAP1, ANKRD1, CCDC88A, CHSY1, CC2D2A, CEP63, ABCC8, AUTS2, BHLHA9, ARID1A, COL10A1, ALDH6A1, ATAD3A, AIPL1, AP4S1, CNOT3, B3GALT6, ANKH, CD3G, AMELX, CEP164, ASNS, BRPF1, B3GAT3, ARNT2, CD40, AGPAT2, APC, CDAN1, ALDH18A1, CAVIN1, MTRFR, ATP7A, COL4A5, BPTF, CHRNA4, ARHGEF9, COLQ, CLDN16, ARCN1, CRB2, CHRND, ATIC, CFTR, CAV1, ARMC9

Column: mmc4.xlsx-Table_S4-Gene_1
Genes (469): GJB1, EZH2, DPM1, DHODH, DDX11, HBA2, CWC27, GLRX5, EHMT1, GBE1, HIBCH, DMD, GPX4, DSG2, GLMN, FBXL4, DOLK, ERCC8, DNAJB6, HBA1, GUSB, EMC1, GJC2, FMN2, HEXA, FGF8, DOK7, EXT2, DGAT1, FAM149B1, CWF19L1, ERCC3, DHX30, DTNA, DDHD1, EIF2B1, DST, DHX37, GNB5, DOCK6, DUOX2, DSTYK, FOXN1, CSTA, ECEL1, DNAH11, EEF1A2, FH, FOXP1, FANCB, HGD, GJA1, GNA11, GPD1L, GZF1, CTCF, GATA6, GALT, CYB5R3, EDAR, FBN1, DNAJC19, EXPH5, GJB3, F8, GALC, DHX16, GRIN2B, FEZF1, GJB2, FKBP10, GCH1, GTF2H5, DEPDC5, EYA4, CUL4B, DDX6, FGF10, FKRP, F10, FKBP14, GRM7, CYP11B1, GJA5, FAM111A, EFTUD2, FANCC, DLG3, ETFDH, DNM1L, GRIA3, ERCC6L2, GATA1, HBB, CSNK2B, DSE, DDR2, DRC1, CTNNA2, CTPS1, G6PD, DNAH9, FRAS1, DENND5A, DNAJC12, ETHE1, PJVK, GUCY2C, ERF, GAMT, FCSK, FADD, EMD, FLT4, ENG, DOCK8, GPSM2, EFNB1, DKC1, CRELD1, EED, CRX, EBP, EXOSC8, HESX1, CTDP1, DPM2, GNPAT, F7, GMNN, FREM2, CTC1, FBLN5, GABRA1, GDAP1, CYP24A1, GALK1, GJA8, D2HGDH, CYP7B1, FGA, GRIN2A, GNS, FGD1, CSPP1, GNAS, HAX1, FGFR3, CUL7, DGUOK, GMPPA, DMP1, GAN, HCN1, FLNC, FLVCR2, G6PC3, GDF3, CREBBP, FGB, DNM1, GOT2, FMR1, CRPPA, GRM1, ADGRV1, DSC2, GFAP, HECW2, EDNRB, ELOVL4, GORAB, CRTAP, DHDDS, EIF2B4, ESRRB, ERLIN1, GFER, EXTL3, DGKE, DPYD, DNAJC5, DNAH5, GLYCTK, GBA2, ELP1, FLNA, FAM20C, GREB1L, GLIS3, FANCL, EDA, GALNS, GRIK2, GSS, CTNS, FASTKD2, GRIA2, F2, GNE, EPCAM, FRMPD4, DIAPH1, CSRP3, EXT1, EMG1, FOXRED1, EARS2, DSP, DMPK, FAR1, ENTPD1, GCK, EDARADD, HADHA, GFM2, FOLR1, EIF2AK3, DHTKD1, GK, DARS2, FOXC2, FGD4, DNAAF3, CSF2RA, EPRS1, GLI2, DYNC2H1, FTSJ1, DCX, DLD, ERCC4, GFM1, HGSNAT, FAM20A, HADH, GNAQ, FBP1, CYP11B2, CRIPT, EXOSC3, FHL1, DNAAF5, GDF5, GLDC, CTNND1, CRLF1, GAD1, FRRS1L, FLAD1, FANCD2, GATA3, EIF4A3, DYNC1H1, DHCR7, DYM, DNAAF1, GDI1, FARS2, DLX5, F11, DYSF, EIF2B5, DMXL2, DEAF1, GNAI3, G6PC1, GATAD2B, GATA4, CSF2RB, FTL, GRID2, GATM, CTNNB1, FLCN, DNMT3A, HERC2, ERCC5, HACE1, DLAT, FN1, DDC, EPG5, CTSD, GLUD1, GPAA1, EFHC1, GYS1, FREM1, DDX3X, FTCD, DNM2, GRHL3, HYCC1, GRIN1, ELANE, CUL3, CYBA, CYP4F22, CTSA, FOXL2, FANCI, FANCA, CCNQ, EOGT, DVL1, FKTN, HARS1, FAT4, HCFC1, ESCO2, DNAJC3, DNAI1, HDAC4, ADGRG1, FANCF, FOXP3, HFE, EPB42, GLIS2, DLG4, FUT8, F13A1, DNAAF4, DNMT3B, ELP2, DOCK7, GLA, FANCM, CRYAA, CYP2U1, FGF3, CSNK2A1, DARS1, GLI3, GAA, FANCG, CYP21A2, DCHS1, DDX59, EPM2A, DVL3, DBT, ECHS1, DCLRE1C, GMPPB, FANCE, FGG, CSF1R, GABRB1, EVC2, DIS3L2, GYS2, HCCS, DPF2, GLUL, EIF2B2, CSTB, FOXE3, GLE1, DPAGT1, CYC1, ENPP1, GFPT1, FAH, GRHPR, ETFA, GOSR2, EDNRA, GATA2, FLVCR1, CYP17A1, CRBN, GCDH, CYP27A1, GPHN, GABRG2, EVC, FAM161A, FGFR1, GM2A, GLRA1, FLNB, CUBN, GNAO1, CRYAB, CYBB, HADHB, FGF9, DRC4, GALE, FBXW11, FBXO11, ELMO2, GLDN, CYP27B1, FUCA1, EIF2B3, ERCC6, HEXB, HEPACAM, FXN, FOXF1, FGF12, DSG1, EBF3, GIPC3, F9, GRIN2D, DDB2, CYP11A1, GUF1, EPHB4, GNPTG, CREB3L1, EXOSC9, GPC3, GRHL2, GNB1, DLL3, GDF6, GPC6, DLL1, GABRB2, ERCC1, DNA2, FOXG1, ELN, EGR2, ETFB, GNPTAB, DES, DCAF17, GTPBP3, GLB1, GHR, DCDC2, FGFR2, DUOXA2, FBN2, FA2H, EIF2S3, DYRK1A, FOXC1, DLL4, EDN3, DAG1, CXCR4, ERLIN2, GRIP1, GDF1, ERCC2, GABRB3, GSDME, DHH, GEMIN4, EFEMP2, CTU2, EYA1, GBA1, DHCR24, DDHD2, CSF3R, GPR143, H1-4, GABBR2, CTSK, GPT2, HDAC8

Column: mmc4.xlsx-Table_S4-Gene_2
Genes (467): HPDL, HMX1, MMAB, NACC1, KCNMA1, KCNJ6, MYL3, KIDINS220, MCCC2, KCNA1, KMT2E, KCNJ2, KIRREL3, LDLR, MCOLN1, HSPG2, MGAT2, NDUFA11, HYLS1, MAG, IRX5, NLRC4, MLC1, MAN2B1, LYST, INPPL1, MAP3K1, LEPR, KIF2A, MED25, MTM1, IL7R, LIFR, MYOD1, HOXA1, NCAPD3, KCNJ11, JUP, HPS4, IKBKG, IFT172, MCPH1, MED12, MRPS22, MYH7, NDUFV2, MTRR, KIF22, INSR, LHX3, MARS1, KAT5, MICU1, MMUT, LRPPRC, L1CAM, MGP, MMACHC, LMNA, KAT6A, IDUA, NFASC, MCCC1, LAS1L, MASP1, IRAK4, MYT1L, MYO5A, LAMA2, ICOS, LIPT1, KLF1, LARP7, MOCS1, HNF1A, IL10RA, NDUFA13, NANS, IL21R, KCNC3, MUTYH, INS, MPI, NFIB, MED13L, NHLRC1, KBTBD13, ILDR1, MEOX1, NF1, MAPRE2, MVK, IRF6, NHS, KCTD7, KRT16, KCTD1, KCNQ5, LAMA1, MRPS2, HOXA13, IL12RB1, MBOAT7, JAM2, MEGF8, KCNQ4, MMADHC, HPS5, LTBP2, IGSF1, NEFL, LTBP3, NONO, JAM3, LRTOMT, IFITM5, MLPH, HSD3B2, NADSYN1, MYCN, HOXC13, HINT1, KIF5C, NDUFAF4, HNF1B, LAMP2, MBD5, HSPB8, MPV17, KIF1C, NGLY1, MFSD2A, MTTP, NFIX, IGFBP7, HNF4A, LITAF, HSPA9, NKX6-2, BLTP1, MAFB, IKBKB, CRPPA, LAMB1, MKS1, KIF1A, LIG4, NDUFS8, HNRNPU, MMP21, MOGS, LINS1, IVD, HPD, MAGT1, HIVEP2, HSD17B3, IFT27, MYH2, LBR, NKX2-1, LRSAM1, IL2RA, MRPL44, ITPA, L2HGDH, NDUFA2, NDUFA10, KCNE2, ITFG2, HSD3B7, KANSL1, KCNE1, MAF, NFKBIA, NF2, HK1, IFIH1, KCNH2, NEU1, MSX1, LMBRD1, MYO15A, MED13, MAPK8IP3, MIPEP, IDS, NOTCH3, MFSD8, KNL1, LHX4, NIPBL, KIFBP, MAX, IL2RG, IFNGR2, IQCB1, NKX3-2, LARS2, MYO18B, ITGA3, ITGA6, MYBPC1, KLHL40, MLYCD, MEF2C, NDUFB8, IFT43, NBN, IRF8, MEFV, KAT6B, KMT2B, NEMF, MALT1, LFNG, MDH2, MANBA, HNRNPK, NDUFA9, NDUFAF3, NALCN, MRPS34, NEK8, KIF7, NDUFA6, HPSE2, MAN1B1, MPZ, LTBP4, KAT8, HPGD, IFT80, MESP2, MCFD2, HSPD1, NDUFV1, LGI4, MPL, MECR, LPIN2, HSD17B4, MTR, KIAA0586, NAXE, NDUFAF8, KCNC1, KRAS, NIPAL4, KIF21A, NDUFS3, NDUFAF2, MAP2K2, KLHL41, KDM6A, JAGN1, LZTFL1, LIAS, KDM5C, NEXMIF, MBTPS2, KANK1, HUWE1, NHEJ1, MYH6, LMOD3, MSMO1, MPLKIP, KCNA2, MSH6, MGME1, IQSEC2, MORC2, NDUFS6, HSD11B2, NGF, KATNB1, NDUFS1, KCNT1, LDB3, MCEE, MYLK, NDUFA12, NECTIN1, MMP13, MYBPC3, HNRNPH2, HYDIN, HTRA1, JAK3, MAMLD1, LOXHD1, MACF1, NEUROG3, KRIT1, IGHMBP2, LAMB2, NOTCH1, NEDD4L, IER3IP1, IL1RAPL1, MPDU1, METTL5, NDP, INPP5K, LRP5, NBEA, NECTIN4, MSX2, IARS1, MAGEL2, IGF2, NFIA, KRT17, KCNQ3, ITGA7, MED17, IARS2, IFT122, MYH11, NCF2, ITPR1, KRT14, KARS1, MYH9, KCNJ1, INVS, LARGE1, LYRM7, KRT8, MYD88, MYO7A, MSH2, MSL3, MAT1A, MAGI2, MAP3K7, NAGA, NNT, MYH14, MUSK, MYL2, HOXD13, LAMC2, HYAL1, NFU1, NDE1, HSD17B10, MID1, NEB, ISCA2, MYPN, KCNQ2, LETM1, NCKAP1L, KRT5, MYO5B, LAMB3, NAGLU, KPTN, KCNQ1, MYH8, KMT2A, NKX2-6, KCNJ10, LAMC3, IL11RA, KCNB1, KRT10, LHFPL5, MATN3, NLRP3, LRRC56, HMGCS2, JAG1, DNAAF11, NOG, NDUFAF6, MLH1, KMT2C, ITGB4, MAOA, NAA10, IGF1R, NDUFA1, MAP1B, MN1, NECAP1, MTHFR, LMX1B, MYO3A, MKKS, MOCS2, NCF1, LZTR1, NARS1, MPDZ, NBAS, NDUFAF5, IHH, MEN1, NDUFS4, HPS3, IFT140, MAB21L2, NDUFAF1, KLHL15, IBA57, ELP1, MFRP, KCNA5, NDN, NAA15, MMAA, NAGS, LIPA, MTO1, KCNH1, KIF11, KMT2D, MYH3, LRP2, NMNAT1, IQSEC1, IGF1, HPRT1, MC2R, LRP4, NAXD, NDST1, MITF, KMT5B, MYO6, ITGA8, HRAS, HPS1, NODAL, MFN2, HLCS, NOTCH2, MED23, NDUFS7, NHP2, NARS2, KIT, KRT6A, LRBA, MNX1, HMGCL, NDUFB3, MAP2K1, ITK, INPP5E, LEMD3, MEIS2, NKX2-5, MECOM, LAMA3, MARVELD2, MECP2, NDUFS2, MTOR, LONP1, KLHL7, MTFMT, MRPL3, MEGF10

Column: mmc4.xlsx-Table_S4-Gene_3
Genes (468): RYR1, RHOBTB2, PLCE1, PEPD, SETD5, RET, RAB18, PIK3R1, SCN11A, PEX3, PSAP, SAMD9, POLR1D, PHF8, SETD1A, RAB39B, SLC1A2, PUS7, PTPN11, SETBP1, RECQL4, PTPN23, PCDH15, RPE65, SH2D1A, SLC19A2, PHKA2, PKLR, SCNN1B, PURA, NPC1, RIMS2, PRKAR1A, NPHS1, POMP, PAK3, RAB11B, PEX11B, RAB3GAP2, SLC25A12, PIGO, SALL1, SERPINH1, SCN8A, SIX5, RAI1, SGCG, PTPRC, POMK, POU3F4, PGAP1, PEX1, SLC13A5, NPHP4, SIM1, PSMB8, PINK1, RORA, PLEC, POLR1B, PGAP2, RSPH4A, OTUD6B, RARS1, PET100, PNKP, PC, PRPS1, PHF6, PDP1, PNPT1, RERE, PRSS12, PDE6D, SHH, POGZ, PRUNE1, PIGN, PTS, PRX, PACS2, RAD50, PIGG, PTRH2, RPS7, SACS, PSAT1, SH3TC2, PLOD3, NT5C2, RAB27A, RTEL1, PEX13, RNASEH2B, OPHN1, SCN1B, NR2F2, RAC1, SDHB, PALB2, PIEZO1, ROGDI, PAH, PIK3CD, SBDS, ORC4, SLC12A3, RNASET2, RPS24, SLC25A13, SLC12A5, PEX19, RBM20, PDHA1, POMT1, ORC1, PTDSS1, POMGNT2, RSPH9, PAFAH1B1, PUF60, PQBP1, RAB3GAP1, PRODH, RPL10, NRXN1, RRM2B, SCN9A, RARB, NUP188, PDGFRB, SGSH, PPT1, PCBD1, OTC, NPHP3, PLP1, PROC, ORC6, PMP22, PTF1A, PNPLA1, RPGRIP1, SELENON, PLCB4, RNF135, RFX5, PNP, PFKM, POLR1C, RBBP8, SAMD9L, POC1B, PDCD10, SCARF2, NR5A1, PLCB1, POLA1, PKP2, SCN4A, SIX1, RPIA, SC5D, RDH11, SET, SDHAF2, PEX10, PANK2, SETD2, PRF1, SCN1A, PCYT2, NPHS2, PLG, SDHA, NT5C3A, RBM10, PAPSS2, PTCHD1, OXR1, SETX, RPS19, QDPR, RSPO4, SGCB, NSD1, PAX6, OPA1, SLC19A3, PLS3, PHKG2, SHOX, PNKD, PCK1, PIK3R2, PTCH1, RNF168, OPA3, PIGY, PROP1, RNASEH2C, PYGM, SGCD, PRSS56, POLH, SLC12A6, RYR2, PGM1, PEX7, PRDM12, SLC16A2, PHYH, NR2F1, PKHD1, PCSK9, PTPN14, SATB2, PYCR1, RBPJ, RPL26, NYX, ROBO3, RASA1, SALL4, RARS2, PMPCB, RNASEH2A, PPA2, NUP107, PEX14, RAPSN, POLR1A, RPGR, PAX8, PKD1L1, PLOD1, PLN, PHF21A, PLA2G6, PCGF2, PRRT2, OTX2, PCDH19, SDHAF1, PKD1, PLPBP, PREPL, PYROXD1, SFXN4, PROS1, PPP2R1A, SKIC2, RS1, SIK1, NPR2, RSPH1, PITX3, PDE4D, PDHB, PARS2, PRMT7, PHIP, SBF1, PAX3, RAG1, PACS1, PRDM16, NR3C2, SIN3A, SEPTIN9, PIGA, RIC1, CAVIN1, RLIM, PDE10A, SFTPC, SERPINF1, RAB7A, SGCA, PISD, SDHD, NTRK2, OBSL1, RPL11, PNPO, NPC2, SCN5A, SLC22A5, PCNT, SAMHD1, RPS28, OSGEP, NTRK1, RSPO2, SCO1, SCYL2, OTOGL, RXYLT1, OTOF, SCN2A, PERCC1, RETREG1, OTUD5, PEX2, PIGK, PIGS, SEC23B, RBCK1, POR, RMND1, PXDN, NR1H4, SGPL1, RAF1, REN, RIT1, SCYL1, PPP1R15B, RB1, RTTN, PGM3, POLG, OCLN, PRRX1, PHGDH, PHKB, P3H1, RIN2, SCO2, POLG2, NSUN2, NR0B1, OSTM1, SASS6, OCRL, SKI, PMM2, PPP2R5D, OFD1, OXCT1, PAX2, PHOX2B, PEX5, P4HB, RALGAPA1, PIGT, RTN4IP1, SLC12A1, POMT2, PEX26, PYGL, PIGV, PPP1CB, SELENOI, SLC25A1, PTH1R, PITX1, POLR3A, SF3B4, PPP3CA, RAB23, PRKAG2, PSMD12, PCCA, PCCB, SFTPB, SARS2, SHANK2, RBM8A, OGDH, PLOD2, RELN, SHANK3, RAD21, ODAPH, PGAP3, RNF13, ROR2, PROKR2, SLC17A5, PGK1, PYCR2, PAM16, PHACTR1, SHOC2, PRKD1, PTHLH, PORCN, PIGQ, SCNN1A, SIL1, SDCCAG8, PPP2CA, POU1F1, PLAA, RPS6KA3, PDSS2, RSPH3, SGCE, POC1A, PEX16, SIX3, RAC2, SERAC1, POMGNT1, PLCG2, PIEZO2, RPS29, SCAPER, PRICKLE1, RNF113A, SLC25A19, SCN3A, POU4F3, PIGL, RFT1, PKD2, PDE6G, RPL13, PLEKHG5, PEX6, NUBPL, SEPSECS, RPS26, SLC16A1, RPS15, PEX12, NPHP1, PITX2, SEC24D, RFX6, PTEN, POLR3B, PNPLA8, PHEX, NOVA2, SLC25A15, PSPH, PCARE, PMS2, RUNX2, SDHC, SH3PXD2B, OTULIN, QARS1, RPS17, PPIB, RPGRIP1L, PLK4, QRICH1, RAX, OCA2, RAG2, PUS1, RIPK4, PPP1R12A, PDX1, NSDHL, SLC10A7, PRKCD, RPL5, PCYT1A, RSPRY1, NTNG2, PDHX, OSMR, OTOA, PARN

Column: mmc4.xlsx-Table_S4-Gene_4
Genes (466): SOX5, TGFB1, SLC9A6, TWNK, TRPV3, STAT2, SLC7A7, TERT, SCAMP5, BCKDK, SYT1, TRIM2, ODAD1, TUBB, TRPS1, TBX22, THAP1, SLC2A1, TTN, ADAMTS19, WDR45, ZFYVE26, TSPAN7, SLC26A2, SLC5A5, TBC1D20, SMPD1, EXOC3L2, WDR35, SMAD3, SLC25A24, SUCLA2, TRIM37, TBX15, SLC25A22, TBX18, SPTA1, VPS53, SLC33A1, TOP3A, TBC1D23, WNK1, TFAP2B, ZIC3, SPAG1, XRCC4, SLC35A2, SYN1, TRNT1, TP53, TBX5, DYNC2I1, SOS2, GOLGA2, TMTC3, WNT4, USB1, VSX2, TOE1, SMS, TBX4, TPI1, STAMBP, UGP2, SLC25A20, XYLT1, UNC13D, UMPS, TAF1, IPO8, VDR, SMARCC2, YWHAG, WNT3, TG, SMAD4, TTPA, SLX4, UROD, SUMF1, TRMT1, SMC3, TRAPPC2, VCP, TMEM43, SUOX, TAT, SMPX, ZBTB20, TMEM94, VPS33B, SVBP, SPAST, TSFM, VAMP1, TRMU, SYNE1, PPP1R21, ZNHIT3, VARS2, UFC1, VANGL1, SLC6A1, SPEG, WAC, SP110, THOC6, SPART, SLC5A1, TAF6, STK11, SMARCAL1, SLC35C1, TP63, TMEM107, STAT3, SUZ12, DNAAF6, TUBA8, WDR11, TEK, TGIF1, SLC4A4, TUBB2A, TRIM32, TREX1, SOX17, TRIO, WDR81, UNC80, BPNT2, SMN1, SPTB, TMEM165, UPF3B, STS, STX1B, TMC1, TSHR, UQCRC2, TUBGCP2, UMOD, SPTBN4, ZNF335, WHRN, ST3GAL5, ZBTB24, VPS13B, TAC3, TCF12, SYP, STX11, ODAD3, SLC26A7, USP53, SLC2A10, VPS13A, ZIC1, THOC2, SLC46A1, TUBG1, ATP5MK, TNNI2, WT1, WWOX, SLC45A2, ZNF462, TUBA1A, TRPV4, SMARCD1, TAB2, SOX9, SLC52A3, TCAP, WASF1, SLC6A9, SP7, UGDH, WNT5A, WDR73, SLC6A3, SMARCE1, SOS1, UROC1, NUDT2, TMEM126B, ST3GAL3, TBR1, TCN2, SLC4A1, HACD1, TYMP, TRIP12, CLCNKA, TBXAS1, TPP1, WNT10A, SHROOM4, TWIST2, SLC5A2, TFAP2A, USH2A, WDFY3, TLK2, SMCHD1, TMEM231, STIL, TBC1D24, SMARCA4, TRIT1, TFG, SPTLC1, TBCD, TECPR2, SLC2A2, TBCK, TTC21B, SHANK1, VWF, VIPAS39, UBE2A, STAR, TMEM237, ZMYND10, VRK1, SLC9A1, SLC39A4, SNTA1, SLC26A3, TUSC3, SLC39A13, TNFSF11, STRC, TNNI3, UBE3B, RHOA, SLC34A2, TASP1, UGT1A1, ZFPM2, TRDN, TTC19, VPS37A, TSEN15, TWIST1, UBTF, CSNK1E, TRAPPC9, STXBP2, TCIRG1, TGFBR1, TYRP1, THRA, TUBB4A, USP9X, DYNC2I2, SKIC3, WRN, TGDS, TBX20, TK2, SMC1A, YIF1B, SOX6, SLC7A9, SNAP29, UQCC2, TUBB2B, SLC35D1, TKT, SYNJ1, TUBB3, TPO, TAF2, IFT56, TINF2, TRIP11, TGFBR2, SURF1, SPTAN1, TMCO1, TMPRSS3, TPM1, TRIOBP, SLC25A4, SMARCB1, TGFB3, YY1, TMEM127, WFS1, SPTBN2, SNRPB, TIMM8A, TMPRSS6, BRD4, VCAN, XIAP, TSC1, TCF4, TMEM70, SLC25A42, ZIC2, UVSSA, TNFRSF13B, ZMIZ1, SYNGAP1, TSEN54, EMX2, SLC5A7, TYR, TBX1, SLC52A2, STRA6, TNNC1, TBCE, WDR26, AGR2, SPTLC2, VMA12, TMEM138, UROS, XPC, TGFB2, ZDHHC9, TGM5, TRIP4, WNT7A, SLCO2A1, TPK1, SPINK5, WDPCP, XYLT2, CNKSR2, TTC8, SRY, SLC26A4, SLC39A8, WDR62, SMPD4, SOX10, TSHB, SLC35A3, TACR3, TCOF1, TSPYL1, SLC27A4, TRIP13, SOX11, SRD5A3, SPECC1L, WRAP53, TJP2, ZFP57, XPA, TSC2, YAP1, SLC35A1, WDR37, SUCLG1, KARS1, STAT5B, VPS41, USP18, TUFM, TNNT1, TBL1XR1, SOX2, ZNF469, TMEM216, ZMPSTE24, WAS, ZC3H14, TTR, STAG1, SLC25A38, STAG2, TNFRSF11B, TNNT2, SLC3A1, TCTN3, TRAPPC4, VLDLR, UBE2T, UFM1, SPR, ZBTB18, TMIE, WNT1, VHL, SRP54, SLC5A6, TCTN1, SON, TELO2, TGM1, SRCAP, ADPRS, ZEB2, SLC6A5, UBA1, SNX14, TRPM6, SSR4, UBR1, EMC10, TPM3, SZT2, TSEN2, SLC34A3, ZNF423, WNT10B, WDR19, SLC30A10, SMOC1, SLC6A8, AFG2A, UPB1, THRB, TNNT3, USH1C, TUBGCP6, ZNF711, SLC4A11, TRAPPC11, TTC7A, ZAP70, TRRAP, VCL, TCF20, STXBP1, SLC25A3, SOX3, TCTN2, STIM1, TANGO2, TAOK1, WDR45B, UBE3A, ZMYND11, SMARCA2, VPS45, ZC4H2, VAMP2, TMX2, TPM2, SLC25A26, UBA5, RAB11A, SPRED1, YARS2, TECTA, TRPM4, TH, TXNL4A, TAF13, TMEM67, USH1G, TRPM1, SLC37A4, TRMT10A, ST14, TBX3, CDIN1, STRADA, TRPV6, CD2AP

Column: mmc5.pdf-5-Table_1_Findings_of_basic_screening
Genes (26): MITF, F9, DNMT3A, NF1, GCK, DUOX2, F8, PAH, GLMN, TGFBR2, FGFR3, TGFBR1, GJB2, GAA, COL1A1, HNF4A, TSC1, SLC22A5, MYH9, SLC26A2, ANKRD11, LIPA, SHOX, TGM5, COL3A1, FBN1

Column: mmc5.pdf-8-Table_2_Findings_of_expanded_screening
Genes (16): APOB, DSG2, MSH6, SDHD, BRCA2, RET, PMS2, MYBPC3, TP53, PALB2, BRCA1, MSH2, LDLR, MYH7, CDH1, VHL
